Paper: PMC10104878 (part 47 of 99)
Source: Rummagene, which extracts columns of genes from supplementary tables. Genes are given as human symbols even where the study used another organism, and not in the table's order.

Column: 41419_2023_5788_MOESM3_ESM.txt--Unnamed_216
Caption: on five independent GBM expression datasets for all the human TFs [33] (Supplementary Table **S2**)  Supplementary Table S2
Genes (596): SF1 CACNB4 BPTF SEC24D MSI1 GATA4 PEF1 ABCA2 FBXL4 MLPH AGO3 IGFLR1 KCNJ10 TMOD3 DNA2 DSC1 THG1L UBA2 WBP11 SETD5 OTC GCG DCX ERMARD RAB11B FOXC2 CCDC150 METTL1 EXO5 CHD8 TMEM258 KCNS2 TSHB CRYGC DHX16 EVC ENPP6 TAF1L PGGHG PNMT MEX3A NINJ2 RUSC1 NFE2 GPC2 GLRX2 NRAS NR0B1 DHX8 VWA1 HSF1 SF3B2 NSMCE2 GALNT6 PFKFB1 DRC9 FSCN2 B3GNT8 THAP2 GNAQ GULP1 ALPG RBP2 IFNA8 MARS2 SRSF7 SLC22A6 OASL ZNF485 EIF1AY DCXR TXNDC15 TMEM47 TENT4B ZNF771 LHX9 PPIC RSRC2 YEATS4 SRPX2 VPS39 MUC5AC P3H4 CYP2B6 ANKRD60 KCNH4 RUFY3 MED13L LITAF VAMP1 TMED1 CYP4B1 ELOA NEK1 NR2C1 FAM135A GLT8D1 RNASE6 ZNF585A FOXN3 PPIA CLBA1 SPTAN1 DACT1 KHDC3L OPRK1 FXR1 IL17RC C3 HLA-F SLC24A5 RNF150 HYAL2 WWC2 TMEM50A FAU CEP57 CLEC7A MED22 SIX5 XRCC4 RAD1 SEMA6C SERPINA9 WDR3 SPIN1 ZFAND3 TAGLN SLC9A3 NDUFV1 NCAN ZBTB44 KPNB1 PLXNA1 CLIP3 PTBP1 GFM2 ZNF195 EPS8L1 EGFL6 RABGEF1 PHF2 KCNJ14 KRT3 PCDHA9 NDUFA10 RRP15 SCAF8 TMEM144 HDHD5 LRP10 ERVW-1 MUSK FANCI FAM216A FNDC11 DNMT3A LRTM1 TRIM39 SOX12 CAMK2D MPL PAX3 EIF3E CELA3A SRGAP2C PSMD9 PPARD MCAT PXDC1 SMPD2 GNA11 RPP40 PRKCA GARIN5B PAOX VPS72 PSMC2 DIO3 AXIN2 OPA1 ASPG PDLIM3 MAML2 ZNF250 C1orf198 MAPT FTSJ1 ZDHHC1 NKX2-5 ARHGAP15 C20orf204 CACNA1H SMARCC1 CLDN15 NCOA4 SMG9 UNC50 NCOA6 RASAL3 VPS33B S1PR2 UBE2D3 SH3BP2 CEP350 NTSR2 PYCR3 GPR20 FOXA2 UBE2V2 RALGDS ADAD2 GNAI3 DSCAML1 TSN ZNF764 SH3GL3 ACSF3 OR10H2 SLC27A1 GIMAP8 ZNF248 CHRM5 NXPE3 HNF4A YRDC ZC3H12B SHE TMEM121B FCN2 MATN1 IRF6 CREB5 STAU2 GATM RNASE4 PROP1 C2orf69 ETV1 BIVM SFRP4 DIAPH2 LPCAT1 MVD SNCG DNASE2 MEGF11 LARS1 PCNX1 PRAME RAD18 FKBP11 RNF5 MTPAP HPS6 MAP1B TNFRSF10D TNFSF8 VN1R1 UPP1 PTGER4 WNK1 FMO1 GGN CIDEA ZNF182 BCAM SNRNP200 PCOLCE2 MRPS18B PID1 ENPP2 SLC6A15 DONSON AGXT GTF2I ATXN2L CD164 MAT2A SERP1 MBOAT7 RBM22 CRTC1 ING4 MMP3 WDR45 TSGA13 ST8SIA4 ATRN RBM5 ASGR1 SELPLG BTBD7 NASP CST3 ITGB4 MINDY2 SDK2 GFRA3 RNPS1 FAM117B OPRD1 HMX1 ATXN7 PPM1B CASP3 C4BPA LY6D GTSF1L CPSF1 PLOD2 TGDS PIP5K1A DUS2 CDHR2 PEX3 RAP1A ZFP36L2 KLF14 TRIM46 OXT RAB12 ZSCAN25 STX2 SLC60A1 OTUD5 TAS2R14 APLP2 IRAK3 SAMD10 POLE3 HSPA12A SECISBP2 SH3BP4 LGALS13 ZNF91 NECTIN1 ATP5PO PLEKHB2 NCAPG PAN2 DUSP12 JUP EPO CEP104 CTSL HELB TAAR5 NUP88 ARHGDIA GPATCH8 SLC25A39 SERF2 ANKLE2 RHEX GARIN3 SPSB4 ARID4A TIMP1 ZKSCAN7 KLF8 TSSK1B NGDN MYH2 SCP2D1 KLK3 NAB1 LCN1 ZNF540 PBLD ZNF556 CDC73 LRP6 FPR3 PYCARD WDR33 SEC14L4 COL11A2 H4C7 PROS1 SVOP OR10H3 SPINK1 STK32C WRAP53 TENT2 LMNB2 AGBL5 RPRML NOX1 U2AF1 BTF3L4 HNRNPH1 BCAR3 CAP1 ARAF CASR SFT2D2 GOLGB1 H2AC16 RRAD ARK2C CLEC3A LPAR6 DCTD FGB FZD10 CNOT6 TNFAIP8 MYL3 RIOK1 SAXO6 RARG UBE3A PCSK6 SUPT5H CACNA1F PTGFR SQLE GOLGA1 DNM1L TRIML2 SACM1L ZNF24 SOAT1 SORL1 SNAPC1 DUSP26 WDR73 POU3F3 CNOT4 BRF2 DACT3 SPINT2 TMEM245 CHRNB3 TSPAN6 GSTT4 PAK1IP1 APC2 RECQL5 ACOX1 SLC22A8 GPR26 ADAM2 EIF3M NEUROG2 BIN1 IL13RA1 MYO1D RBSN UTP3 SMYD1 BRPF3 RAB20 VPS50 PSG11 KDM4B DNMT3B MEGF9 ADGRF3 ZNF211 NONO STAT3 PRKCSH CDHR5 FBXO42 CRYGA PPM1G ZDHHC22 FBXL5 OPRL1 KRT9 HNRNPA2B1 C3AR1 OR10J1 POLL FFAR2 GUCA1A ZNF37A CCR8 ZNF439 NCR1 WDR24 ENTPD5 CSNK1E AARSD1 POLE2 DSC3 SOCS7 GP2 EFEMP1 MCF2 XCR1 CYP4X1 SLC2A4 GMFG EDA2R TRPV6 PPP1CC QPCTL TSPAN32 A2ML1 GJA8 GNL2 POU3F4 PPP1R12A C6orf52 MIXL1 GRN NMUR1 TBCE ARMCX4 BARHL1 DISP3 IGSF9B MTRES1 SMARCD1 MKRN3 GFER RTRAF AP1M2 CLMB ZNF264 RNF139 SOCS1 EMP3 TRAIP BAHCC1 CHRND FSHB NARF SEMA3F HDGF DNASE1 C1orf210 TTC27 CLK3 PTPRC VLDLR ENC1 CACNG3 ITPKA AIP HLF ATRNL1 HNRNPH3 HS3ST4 CDSN ADGRG3 TOP3B KRIT1 TMTC3 ZNF148 ACLY ACTA2 TTBK2 MEIS3 SCRT1 KNG1 CDC20 PYY RBBP4 AKT2 KIF1C ZNF22 RCOR1 DYRK2 SOX2 ITPRIP C8B SPAG16 PCDHB9 SMAD6 DHX38 ACTL8 ATAT1 EZH1 CLGN MATR3 ZNF506 MTHFR TAC3 SHD GRIK3 EIF3G FAM171A1 EXOG DPP7 ZNF619 NRL GPAM RABL6 EN2 SPPL2C SYTL5

Column: 41419_2023_5788_MOESM3_ESM.txt--Unnamed_217
Caption: on five independent GBM expression datasets for all the human TFs [33] (Supplementary Table **S2**)  Supplementary Table S2
Genes (592): CHRNA3 TNRC6B GJB5 TWF2 SULT2A1 RND2 NTSR2 MASP2 RNF220 SLC34A3 TAS2R16 SUPT3H GNAQ C19orf53 OTUD5 SYT12 CA5A P2RY13 LIPH LHFPL2 SBNO2 PIP4K2B OGFRL1 TXNRD2 RREB1 SLC16A3 FUT1 TTF1 ZNF266 CEP135 LHX4 MST1R PRPF6 CYB5R5 STING1 ADAP2 SECISBP2 DMTF1 ISM1 PRKACG MTCL3 XPNPEP2 GSTK1 SRARP APEX1 ERICH3 SMPDL3B PSG6 LEMD3 PLCL2 CELA1 LARP4B COX6A2 INTS6 UBOX5 TAX1BP3 CDK13 CEP95 TFE3 DAB2 ADAM15 SLC26A1 DDX49 PPOX VIM SIPA1 ZNF71 STX10 YY1 SDHC MOV10 F10 TARP P3H3 NOS1 ELOC TMEM92 KLHL7 MAML2 HAS2 FHOD1 FANCA SEC61G SMARCA5 ZFYVE27 EWSR1 HR B2M ZYG11B GPX5 ARSD LVRN NME6 NAT8 TOPORS PDE8A MC4R MS4A6A ENPP1 NOS3 EML4 STIL ZDHHC22 KCNMB1 NDRG2 SLC30A6 SMARCD3 OTUD4 STARD8 ADH5 DACT3 KAT2A STC1 PHTF2 KCNC3 SLC22A24 SLC19A2 POU3F4 MMP15 UBXN8 ADGRB3 CLPP POMK SLC7A1 PUF60 SEMG2 FCRL2 PHF12 SLA LRRC4B SNX16 LRRC8D KLF12 RENBP ZNF33B HSPA12A C6orf58 PRAME INSIG1 PHF21B HDIP1 RERE LPAR5 RHOT2 KLC1 PRKACB TES NAGPA RARG SLC4A1 RBL2 BDH2 NUDT21 IL13RA1 ZNF536 SMARCC1 RSPO2 LRRTM1 SPATA6 PMPCB ARMH3 CASZ1 KRT31 GRIN1 PGLYRP2 CTNNAL1 NIPAL2 GYS1 ZYX ZSWIM6 SLC35F5 PRPF40A CST4 SH3BP1 OXCT1 FLRT2 C4BPB RAB40A DQX1 COL2A1 SYMPK IPCEF1 EMSY LCN2 HOXB7 WRAP73 KMT2E FIRRM PRRX2 HSDL1 ANKRD40CL MYO16 MED12 CACNA1I ALDH7A1 CETN1 CALCOCO1 PSME2 SRPK2 ZFHX3 C6orf163 NIPBL FOXC2 PTPRC XRCC1 KLHL31 ZNF501 PHIP RGS12 NALCN SLC9A6 SPIDR NDUFV1 KANK2 TONSL KIDINS220 BRWD1 SMPX IL12RB2 ARHGEF1 ZFP2 FXYD6 HSPA13 DYNLT3 PANX1 REV3L SNRNP200 SFT2D3 KMT2A SH3BP5 TMEM119 OR11A1 BRI3 ZNF785 CFTR CLPB SHOC2 FER SHOX NPBWR2 GPR25 CLDN3 KCNH5 TRIM39 GSPT2 TELO2 UBE2J1 NUCKS1 GRWD1 TRIM33 AEBP1 MTMR4 IL27RA S1PR4 PGLYRP4 SAXO1 DMXL1 SETD4 MYH2 COL5A3 CREBZF RANBP2 COLEC10 TSPO VPS35L CPSF1 RAPGEF2 EPB41 PLEKHH3 RASA2 KLK10 CD300C ALPI GABARAP MS4A2 ZNF670 CNGB1 CYB5R2 NOAZFP IL18R1 MIA ZNF687 GOLGA7B MAF1 ZNF23 PLP2 TBL1XR1 SPMIP8 KDM6A VCPKMT NKIRAS2 TFDP1 SLC2A3 TNXB ELF3 CYTIP LYZL6 NSUN6 KBTBD4 BSG MPHOSPH9 PTCH1 BLM UNC119B DDX52 KRTAP10-11 SPMIP3 PKLR EMP3 OPCML HOMER3 SEMA4A BRPF3 CDC42BPG MED24 RBMXL2 FSD1 MID1 GRAMD1A KCNQ4 SCAI ARAF CEACAM1 SEMA7A PGAP1 MYCN MPL ZUP1 RTKN2 FAM216B HNF1B NUDT10 RHBDL3 CRYBB3 TUBD1 KNG1 MED14 TWSG1 TMEM131 RIF1 IPO4 ANKH CEP57 PURG FBXO11 TPR GSK3A ATL3 IPO7 OVGP1 TRIM32 GPR68 G6PC2 NXPE1 PARL PASK MTRFR GGT1 PCDHGC4 CTTN MACROD1 PSME3IP1 CEACAM5 ANKLE2 MYO1C ZFAND2A FAM222A MAN1A2 GARIN1B CD58 SARDH ADAMTS18 KCND3 CHMP1A PPM1H MS4A7 LRCH2 MZF1 PLA2G2E PSMB2 JUN NCR2 SPDEF UBXN4 PPARD OR10C1 PFN1 GRK4 NKIRAS1 CARMIL2 DSG3 LRCH4 PKP3 YWHAQ THAP1 PPTC7 HNF4A FARP2 GLP1R TMEM121B ATXN2L GNA12 ZNHIT6 AK2 PARPBP OTUB1 NME4 TMEM218 CRHR2 SPPL2C AGAP2 MSLN EIF2AK3 CYLC1 ZNF395 SSUH2 KRT76 TUT4 TMEM97 NPPC MKNK2 GRIA3 DOLK TNS4 KATNB1 ECE1 OR10J1 MYCT1 RNMT MAPT VSIR B4GALNT3 TYMP ZNF253 SREBF2 ZNF875 THPO KLHL36 MIP ZKSCAN2 FRMD8 SPATS1 CTAG2 GPLD1 HAT1 CYP17A1 OMG ANXA1 BIRC2 MMP16 IL18RAP ADRA1D SOD2 ELK3 RPL3L PAEP CKAP2 CEACAM19 TEX264 SLC30A1 SEMA6B CDKL3 CCDC47 TNK1 PPIP5K2 ZNF574 SLC50A1 OSGEPL1 DHX40 TRAF2 GYPA SMAD5 GNAI2 PARP12 KIZ SH2D2A KMT5C GPATCH8 FAM177A1 GARIN4 SERPINF2 UBE2M ASB10 TDG CCDC66 ESRRB HTR3A AGO1 SOX14 ARSL DMAC2L ANKRD60 VPREB3 PRDM11 ZNF140 ACTR2 LRRC56 NRDC GCGR DDX17 SH3PXD2A NR1D2 PDE4C ALOX5AP SLC12A7 YPEL2 DDX3X TYROBP ODF1 ARMC1 DES AQR DNASE2 ADAM11 RUNX1 B3GNT3 CTSF CASP8 POLR1B MTSS1 INVS CIMAP1A KLHDC8A BTBD8 SNAP25 SCRT2 SENP2 CELA3B CSPG5 ARIH2 SRSF6 SSX3 POLR3K ABCB7 APOO LTB ANO1 TRIM24 MAK H1-1 HNRNPK LAD1 SMC2 NIPSNAP2 PI3 HNRNPA2B1 HADHA DHX9 EPAS1 PYDC1 SPIRE2 COPB2 HSF1 OTUD6B GULP1 C3AR1 CDKN1B XRN2 PCM1 LARP6 SIRT1 FARSB SNRK ADAM30 EPM2A APOBEC2 WARS1 TMX2 RXFP3 ZNF584 SPTBN2 QSER1 NXPE4 SLC6A13 SPATA31G1 PLAU ADNP2 KANSL1L SYK LDLRAD4 GALNT6 ADGRV1 TULP2 GPR158 FAM53A KIF14 PDPK1 SH2B1 GRIN2D RBM28 LDHD EVX1

Column: 41419_2023_5788_MOESM3_ESM.txt--Unnamed_218
Caption: on five independent GBM expression datasets for all the human TFs [33] (Supplementary Table **S2**)  Supplementary Table S2
Genes (597): SPEM2 PLEKHF2 KCNIP3 SLC35E1 RASSF7 BABAM1 PNRC2 DOLPP1 TMPRSS11D DCAF11 SLC6A17 DDX23 CHRNA4 COX10 CCT8 ARHGEF39 ZMIZ1 HEBP2 HBM NPPC ZFP82 EIF1 TNS1 PRMT2IP OSTC SSU72 HOXD3 KCTD10 GJC1 ATG10 CDC14B POLA1 GPR31 HOXA11 LTK TMEM95 PYY CEP44 CACTIN RNGTT TMEM218 TCL1A PITPNM2 ATP7B METTL16 PILRB RAB11FIP5 OR12D3 CALML6 ERN1 HS6ST1 GRIA4 GRIN3A ABCD4 LTA RAB34 NAT10 SETDB1 ACBD3 OGDH RNF220 ERP29 RPL23 EXTL3 SRSF9 POU2F1 PDIA5 CACNB1 RAP2A MYRF PI4KB TMEM129 SERPINB1 ZNF236 KLK8 TMEM220 ZFYVE21 HNRNPA0 TRMU KIF3C MYLK2 GRINA TAF6 LOX EFCAB7 MIP CYP1B1 YPEL4 LBX1 USP6 HK3 TERT COQ9 ZNF707 LARGE1 NUP160 ZNF84 PAXBP1 PCGF2 TACSTD2 UBE2Q2 CDC5L PTCD3 CXCR6 TOB2 CXCR2 PATE1 PPIB LFNG AADAC MTCP1 GNS ZNF793 UBE2E1 SOCS4 PTGER3 PPCS ZNF311 PADI1 PAK3 ZNF91 GPATCH8 GINS1 ELF5 ZNF92 KLF12 ASF1B PRX TIPARP ATP1A3 ZC3H7B LKAAEAR1 SERPINA12 POLR2G ADARB2 ELN MEGF10 PIK3CB SLC5A11 COPG2 OR2F1 UBE2G1 TNS4 CD300LB RTL8C FUT2 B4GALNT3 IVD CCKAR PPP2R1A PRSS22 HTR1B HYCC2 SPIN3 ZNF443 ZNF318 PAPPA2 DCTD SPRYD3 PRDX4 TMCC1 POU1F1 DDC POMT1 NMT2 CLDN11 ITGA2B DNM3 MMP25 IFI30 IKBKE GTF2F1 HNRNPL TEKT5 SRRM1 OVOL1 PMM2 TXNDC2 SYNJ2BP LIMK2 CTIF AP3D1 ITSN1 FBXO43 IARS1 CAV3 PTX3 CRBN ADAM28 ZNF786 ZNF24 DNAJC1 TEX38 PACC1 NOTCH3 SLC22A4 TCTN2 DNA2 CMPK1 ENOSF1 PCSK6 KIAA0040 PUM2 CLDN12 FAXC TMEM123 PLEK ZNF430 TOX3 EOGT ZNF589 KLHL23 NR1I2 DHX34 ATXN2L ZNF592 PDE6A HCN4 MOS ATRNL1 GATAD2B CDKN2C RAPGEF6 IRF2 MED1 TSPEAR DCK PRM2 XRCC4 GLYATL2 UCN ADAM2 NEIL3 CDH7 SUN3 SPOUT1 CC2D1A LRRC61 DENND2B MGAT3 RAB27A SP100 TIGAR PLCG2 ATN1 CRYGB AGFG1 CBLN1 MED12 TTC9B NUDT10 WDFY3 SLC34A3 PRRC2A BTBD2 DYNC1H1 SET SMC3 PLSCR1 CHD7 ADIG CASKIN2 PPRC1 SLAMF8 FOXP3 CD55 AIF1 TSC22D2 ZSCAN26 SART3 DCP1A CSRNP3 MC3R TJP3 ANXA2 TRNP1 CBLB NCAM1 SLC10A3 PRKAR2B FDX1 ISM2 CHSY1 PAX7 ELF3 FMR1 CHMP1A KAT8 CHD4 SNRNP200 SMYD1 LUC7L2 ESRRB NRL CALCR LRRC8A TBXAS1 ZBTB1 SON ILF2 FMN2 GABARAPL1 RGS18 ZNF85 SHH BCL11A PRMT1 CRP TNP2 SERTAD1 ASB12 SLC9A9 SLC10A1 RNF7 KAT2B CA7 SPP2 TCAIM SATB1 TBC1D5 BMAL2 TBR1 RFX7 PITPNA MED21 OR10H2 PCNT NOP56 ABL2 ATP5F1D IQGAP1 TBCB SMIM7 ARFGAP2 PIK3IP1 CD53 ARF4 DISP3 TBCC KLC4 SRGAP2 GATA2 ELL ETV1 PBRM1 GCM2 ZDHHC1 DOCK3 TGIF2 NOX1 RCBTB1 DNAJC12 MEX3C GNAZ NUCB2 RAPGEF1 GKN2 EPS8L1 PICALM TFPI LPAR2 NEB ATAD3C LTBP3 HTR1A SREK1IP1 BSG SF1 BACE2 TRIM8 TMEM97 OR3A3 GRM4 XBP1 DHX30 VWA3A NEUROG3 ADAMTSL2 CHD5 TGFB1 SOX6 GPRIN1 ZNF26 MMP17 ARSL NRROS PRKCA SLC6A7 SRC TLCD3A CDCP1 SAFB WNT2 NXF1 TMEM121B PTK7 SPIN1 TNFAIP1 SLC22A23 ZNF34 SAP30 TRABD CBLL2 SOCS1 SLIT3 RTL10 BCL2 CACNG5 SMAD2 FNDC3B WDR59 PTCD2 ACAP1 BEST4 SAA4 SFT2D3 FARSA PKP3 TMEM109 HSF2 GSN SF3A3 ZHX3 EXOC3L1 NECTIN4 BCORL1 SAMD1 NHSL1 TMEM26 RPL3 CAMKV EFNA5 GABRA2 ZNF678 TRIP6 ISYNA1 TNRC6A MYBPC2 ABCA7 DMTF1 CREBL2 TFRC FUT7 PTPN6 RNF144B SEC24D PRKCG CYP2A6 ATP10A GAREM2 SNX22 MYEF2 NPPB FANCC SLC39A2 CRYGN PEX19 DMAC2 NOP16 TCF20 MCM5 API5 SLC16A14 SPDEF RREB1 CAMKK2 KCTD17 KLK13 VWA3B PPP1R16A RXYLT1 KRT7 VPS53 NCDN UTP3 PTGER1 KRT73 GLTPD2 RDX POFUT1 AUP1 GABRA6 ATRX UCP1 TBL1XR1 NRBF2 PNISR MEX3B ZC3H18 MAP2K7 MEF2D SNCB TERF2IP TSN C7orf25 MEMO1 TTC27 CEACAM21 ALX1 PDCD10 LHX1 OR10H3 RNH1 LAT2 C1RL EIF1AX SPATA12 MYL7 TRMT2A LRRC37B PTPRT CHPF2 ZNF287 YBEY SEMA6C PPP2R5D RHO TOGARAM1 HOXB4 SIX3 NFIB RAB3GAP2 GPBP1 PTPN22 ARHGAP31 FOXR1 FZD8 THSD7A MINAR1 ISL2 RAD51C GNAI3 SERPINA5 NICOL1 CD1C PCID2 SF3A2 CLP1 RSRP1 YIF1B GRHL3 EPS15L1 ERC2 GPC6 GPR21 LEPROT TPRG1L MICU3 ZNF638 FLNA KCNE3 MGARP TEX13A MPIG6B ATP13A4 PASD1 NPC2 NFATC1 MAMDC4 KIAA0513 PTAFR BEX5 MUC3B SUPT5H DSCAML1 GLYAT TUBA8 IL17C PSENEN NOS3 SUDS3 TMEM176B PTPRCAP GSTZ1 HNRNPUL1 UPF1 TMEM234 NDST4 SLC7A13 SP1 PLD3 VSIR GMPPA ERCC1 ANO10 ATP11C AR CREBZF COL6A1 GSTA1 GABPA CD1B ZNF568 SLC25A28 RAB6A PPP1R12B UBA7

Column: 41419_2023_5788_MOESM3_ESM.txt--Unnamed_219
Caption: on five independent GBM expression datasets for all the human TFs [33] (Supplementary Table **S2**)  Supplementary Table S2
Genes (586): CNTFR PSMC4 RTL6 SOX1 POLR2I LIN9 CTF1 GPR137 TTC22 USP11 PRLR EXOSC10 ZBTB1 TMEM63A BRAP CASQ1 ZNF280A PHF23 ALMS1 TGFB2 IFT140 SALL2 FGFBP1 IFNGR1 SOD3 CBLL1 RASA2 TERF1 SCUBE2 IL5RA PIGN RPL4 ARMCX5 GRID2 RALB RNH1 GPR32 E2F1 C8B CDK2 PAK2 CFB TAF1D ZFP91 TMEM37 MYBPC2 SNX5 PI4KA DUSP23 CDK20 ODAD4 TRAPPC12 ZNHIT6 VBP1 PGC NCOA3 VKORC1L1 EIF2S1 SARM1 CACTIN P2RX6 GAN GNG5 CTSB ZNF669 FEV ZFPM1 KLF12 ZBTB20 PKM AGPAT5 SNTB1 COL10A1 FUT1 ATPAF2 F3 CSRNP3 TCIM DUSP9 PLAAT2 DEPDC1B C4BPA CYP51A1 RPS6KB2 CPNE7 GPHN TMEM196 PRDM2 RGS12 MED17 AVL9 TRIB2 GABRE CETP RGS14 MICU3 GRK1 PACS1 QNG1 TBX5 PFN2 NAV1 ADRA2B CPA2 PIK3R1 RCOR1 RIPK4 NOTCH1 NEU2 R3HDM2 SRSF4 BCL2L12 NKAIN1 RSPRY1 PDGFA STK3 HOXD13 CYLD GPR171 MYO19 TTC31 PPP1R2C VSIG2 WFDC2 RS1 LTN1 PRSS22 ZKSCAN2 SLC39A3 MED29 ZNF496 CD28 STAU1 CSMD2 CD6 ZBTB11 MT1F MICB PSME2 CACNA1G F13B MTNR1B SLC13A5 FGD1 LAMP5 XAB2 ING1 YY1AP1 WNK1 PTH1R GOLGB1 PAX7 MN1 UBE2E3 KCNE4 MAGEF1 CDK11A CABP5 HNRNPDL UBE2V2 TRPM8 EP400 CENPH SLC25A28 ACSL4 CNOT6 GRIA2 UBA2 SPIN3 GNB3 PLA2G2D SEZ6L KIAA1614 TAGLN2 DPP6 FUT3 GPR19 ZNF41 SNX13 ADM2 UBE2I CHRDL2 ZNF444 DPF1 NOX1 GPR137C LBP CADPS2 TJP3 TCF20 KRAS UBQLN2 ST8SIA1 KCNC3 OTP SYT6 SLC39A14 WLS SHBG IDH1 OVOL2 SOX4 RIMKLB PBXIP1 HPX DOP1A ERCC6 USP5 LRRC27 DNASE1L2 KLHL42 SLC35A1 MLXIPL SIGLEC7 KANSL1L GUCY2D SIRT3 WIZ TRRAP TBC1D17 CACNA2D3 NDE1 LAT2 GGA2 RBBP9 RAB27A RAD23A CLINT1 WDR27 ZBTB12 CIB2 CNOT7 ZNF440 SPPL2C ATF6B PPP2R2C MAPRE3 OVOL1 POLM RNF151 PRR23E PRDX1 OPRL1 GYPB LGI3 HYAL4 DRAXIN RHBG DRD2 GPR176 TMEM250 NFATC4 BCR BACH2 KIR3DL1 ZNF266 PNMA2 ADGRG4 ABCD4 BAIAP2 VN1R1 ISG20L2 CMTM4 NAT8 GDF10 ZNF304 RAP2B RFPL2 PTPRC ZNF664 SNCA CUTA SRRM1 PROC SLC26A2 CEBPZ CAMK4 WEE1 TMEM132A NR2E3 SRSF3 BTBD8 IRAK4 URI1 SNRPA ARHGAP22 TIPE3 RCVRN ATL2 CD63 KAT6B RPL19 TYSND1 GBP1 NUP98 PNISR GP5 RIPK2 CA12 ELMOD2 MLST8 CCDC9 FAIM2 PSG2 LRRC45 FZD7 SNU13 PGLYRP1 PLK1 HS3ST3A1 GRID1 TGM4 ROBO1 PRPF8 MON2 NLGN3 EYA4 EPB42 TSTD2 PROM1 TRIM17 LAMA4 TAS2R4 BCL2 CD3E C19orf18 KCNE3 RIC1 CHRNA2 ODF2L NUAK1 IDI1 PTGER4 SERINC2 INSL3 UBN1 LY6D SP2 USP40 ZNF84 BIN3 L3MBTL1 HYAL2 RBMS1 TASOR2 TBC1D10B SEC61A1 CLGN CBFA2T3 SCARF2 H3C12 ACER3 HIC2 SRSF11 OFD1 SMC3 UMOD ARMC12 SIN3B ZNF346 OR2J3 PCDHA6 KMT2A ZNF197 HNRNPM SLC17A2 ANXA1 GLUD2 MAB21L1 PPP5C RELT PRSS8 MYORG DCPS ZNF707 TLR1 CIDEA HEXB G3BP2 IGF2BP1 CLNK YIPF6 MNAT1 ADRA1A ARHGAP31 PEX1 VPS4B PAPLN TMA16 GRM8 SMCHD1 MRPL39 PTGDR2 STATH ZNF200 SLC9A2 FIZ1 TMEM97 GNAT1 UIMC1 HR ZNF589 TAAR5 CNN1 KDM3A ARIH1 FANCD2 SLC6A8 EXT2 THAP11 USP1 GTSF1L ITSN2 NR6A1 RNMT MAGI3 PDZD4 RBMX2 CC2D1A PRAMEF12 PLEK GIN1 DDX50 SCARF1 HTR3B ZNF500 DAZL GOSR1 PRPF19 MBD3 KRT81 MMP11 LRRFIP1 CNTRL SPATA31H1 PMP22 GTPBP1 SMIM7 EXOC3L2 ALX4 OR10J1 POLR2B KHDRBS1 ZNF354A SLC22A12 C11orf42 TGM2 RHOG TRARG1 HSF2 SCN3A HOXD4 DOK6 MAML2 GORASP1 DPP9 EXOC1 FBXO6 ZKSCAN7 FAM120A DEFA4 MED8 KLRD1 NANS ACADVL ESPN SS18L2 OR2H1 LIMD2 SPSB2 TRPC4 CGN NTN5 SLC6A17 KDM3B KIF3C BRF1 COPG1 IFITM2 RHOBTB1 SPMIP5 DPF2 ASB15 TSNARE1 GABRG1 SSTR4 GPANK1 RFXANK CD320 CNTN4 HBB HOXA11 PSMC6 CETN3 PSMD11 ATP5MC2 HOXB5 POLL CASP8AP2 ALOX5AP CDKN2AIP VAT1 SIX1 ARLN TRIM29 CNTN3 NKTR ATAD2 MUC13 MS4A6A CALCA GKN2 AMN SYNE3 TULP2 FILIP1L SYPL1 RASGRP2 OMP GRWD1 APOC1 SOCS2 DRC5 DRC2 CCL1 ZFTRAF1 BORCS6 MRPS21 GML ASB12 SPINT1 CACNG5 RXRB TREML1 TNFAIP8 STRADB TXNL4B SRGAP1 ZNF438 NUP205 ITGB4 IDH2 CNOT2 GNL2 CAV1 RPL23 NSMCE4A LAPTM5 SERINC3 PITPNA PIP4K2B PTGDR DDX3X CENPC NPBWR2 NVL CDH5 ANXA7 SLC19A1 GIMAP7 FCHSD2 HIVEP2 DNAJC27 ROR2 ZNF587 OTOF AK5 RXFP3 NDUFV1 CDT1 ELF4 DNM3 ZNF646 CEACAM3 ZNF827 HEATR1 APOA4 REL PYGL ITPKC MFGE8 CD209 SPN ITIH1 CSF2 PTGFRN

Column: 41419_2023_5788_MOESM3_ESM.txt--Unnamed_220
Caption: on five independent GBM expression datasets for all the human TFs [33] (Supplementary Table **S2**)  Supplementary Table S2
Genes (605): SSBP2 SARM1 ACTN1 TPR PHF3 AP1M2 HJURP UBE2T HMBOX1 GABRA2 ASB12 ISM2 OSBPL8 AVL9 GOSR1 MED1 EXTL2 HEG1 KRABD4 TAOK1 LCN2 GK2 SLC43A3 MT4 CNOT6 ZC3H7A SHFL TEAD4 NR5A1 TOB2 SOCS1 RYBP MEAF6 ZNF41 MUSTN1 MINPP1 ATM RBM4B IL1RN EFCC1 WIPI1 OR4D2 SOD2 TNFAIP6 KNOP1 TFF2 NABP2 HIRIP3 RFPL3 NHLRC2 SASH3 POGZ EPHA8 CARD14 NPAT ZNF692 UNC119 NUMA1 SCRN3 GDPD1 CHD9 PHKG1 PC VGLL1 CHD7 TGIF1 CITED1 NAALADL1 TMEM39A PRPF6 FRG1 BRCA2 CBFA2T2 MTURN PABPN1 MYRF ZNF319 SIGLEC9 SBK1 ZNF550 CCDC14 GABRA6 PDCD7 ILDR1 ZNF226 OTX1 DHX29 CEACAM19 SH2D3A CLIP4 SOD3 ADRA2B PGBD4 RPAIN IL13 ADPRHL1 STIP1 KDM5C IRAK4 CRYGS ZNF563 EIF3M SLC30A9 MKS1 LRRC8D LSM5 VANGL2 ZBTB26 FBRS SLC7A5 CTDSPL HHLA1 E2F2 SPMIP6 CAMP PDZRN4 IL17B MMP11 PDIA2 DRP2 RPL13 APOC2 C11orf87 ZNF551 KCNA3 GLI4 SH2D3C CA10 OR1A2 NDRG2 CHTOP TAAR5 PLAC8L1 MEGF8 EIF5B KMT2A SLC60A2 SNTB2 GPX8 F13A1 FCN2 TICRR GON4L RIPK2 CES2 KRT5 ITPR2 PARP6 CD209 GNL3L ZNF22 ZNF25 TIMM44 RFXAP GTSF1L CRX DNAJC27 NECTIN1 KRT2 PLEKHF2 PDE8B EBF4 SYT15 HDHD5 FERMT3 UBXN1 BAHCC1 SLC30A2 APOA1 IL12B SAMD9L NKAPD1 TNFRSF13C KRT13 CREB3L1 HLA-G PDCD1 CALML6 HOXB3 IRAG2 RTN1 AGTRAP GFOD1 KIF16B ADCYAP1R1 GLRB TRIM67 MANF LTF KIF5C ACTL7A HOXC10 PBK ARPP21 RAB3D MYORG FUT3 UPF3A GPAA1 PCGF2 RANBP2 TNS3 PSMB3 PATL1 TBL3 XPNPEP1 GNAS ICAM4 NIBAN1 NVL PRKAG3 DNTTIP2 TSC2 OR2S2 SETD2 CRIP1 EXTL3 SSTR3 GBE1 UNC93A PLCE1 CLEC4C FAM170B CEACAM7 FANCG FGF6 LAPTM4A CSDE1 ANKS1A RIC3 MGAT3 GDI1 PPM1K NPVF ZSCAN21 KRT3 SPDEF SIM2 SERPINF2 GABRQ MYDGF RIOX1 TOMM70 DSE TMEM163 VASP APOL6 RPL18 LDLR DNAH11 SCUBE3 TUT1 ARAF FHL2 MAPK11 LMAN2L PDLIM3 TNFRSF8 TTLL10 PTGER1 POLR2L RASSF4 TRIM54 ANXA5 STAU1 ADAMTS15 ERC2 EDEM3 TAOK3 C7orf33 ABAT SLC41A3 DBF4B FOXN3 IK AVIL MUC5B RGMB SYN3 ZNF85 GINS4 EPRS1 GSG1 SLC7A2 PLEKHO1 LARGE1 TPRN MED7 DCST1 C6 TBX19 LSR GHRHR ACSS3 PCDHGC4 ECE1 RECQL FGF8 ADAM32 SLC66A1 AMER3 NOL10 TLR4 TMEM158 ANO9 BEGAIN CMTM7 TNFAIP2 HARS1 ERVW-1 EPPK1 SPATS2 TAX1BP3 ADRB3 TMEM131 PHOSPHO2 CLDN12 CARD10 DNAJC2 GRIN1 BLZF1 GP9 TET3 TSKS LAIR1 OPN1SW MORC2 RHOA CLEC2B GTF3C2 HDGFL3 GRN CNMD OPRM1 SCGB1A1 CYP3A4 OR11A1 NUDT5 GRIK2 RNASE6 LMBR1 GALNT1 AKAP4 CD300LG RTN4RL1 PAFAH1B1 PCDHGA3 CGNL1 EID2B BGLAP PEX2 ZNF141 KRT83 NRIP1 ARMCX1 C18orf21 RANBP3 TEX13A PEF1 TIMP1 RARA BGN SQOR TRIM33 MTRFR CALML5 OR7A10 PRTN3 TNXB TTC19 GRM6 GOLGB1 APCS TGOLN2 LRP2BP C1RL MEX3A ORC4 MIEF2 FOXG1 ACADM CROCC VARS1 NENF CLEC10A IFRD1 PKD1 CDK6 ARK2C SLC34A3 FGB MICU1 SNAP91 PROZ CRP CPB2 IFT80 DMPK SKI SPARC STK36 RBM15 TMC4 SLIT1 SOX12 NAE1 PRMT2IP TMEM39B CST8 SLC35F5 TEKT5 LARP6 NRG1 ALPI ANKRD24 GPATCH8 SUMO1 NAA16 FAM177A1 KPLCE DEF6 TRIM2 CXCR5 STX3 GTF2F1 TNS1 SOX3 JPT1 TMEM218 TRPM5 NCOR2 THPO EIF2B2 MS4A7 MELTF DUOXA1 SSX5 PNPLA2 PRICKLE3 DDX51 VAC14 TSPAN10 UPK1A S100A7 USP32 VN1R1 HLA-DOA PLA2G12B ZNF776 GPLD1 MT1HL1 RPL22 LST1 DPH7 POLD3 EIF3E TNS2 TRMT1 NEUROG3 RHBDL1 LRP1 ACSS1 PAIP1 MAP4K5 NLRP13 SYK MYF6 TAGLN PPP1R14D ASAP2 P2RX1 NUBPL SPATA46 IRF2BP1 ESR2 TARS1 OR7A5 FKBP15 P2RY4 DUX1 PPP1R18 CYB561 NFKBIL1 HNF4G PGLYRP1 PRDM14 CHPF2 ERN1 SDCBP CEACAM1 TNPO1 FAM117B THAP10 KLF12 HIRA PRDM12 ZNF654 ZNF232 PHLDA2 CA5B SRGAP2C CBR4 ARPC2 CEBPB PCDH18 ATAD2 KAZALD1 RHOB PDCD1LG2 LARGE2 ITGA2B POLA1 YY1 PLD1 OTUD7B JAK3 CIDEA TPP1 MYT1 SPN RNF43 DCAF13 CLMN NEMP1 DNAJB14 TRMT10C DIP2A SGPP2 CACNA1F ADRA2C GGH AKAP7 RGS10 TAMALIN MRPS28 NBN MPP3 MLXIPL SLC45A3 CDH1 CYP1A1 SEC14L4 ADNP2 CFAP184 LCN1 KHK DHX15 HOXB1 APOBEC3G HDAC7 DSCAM SKP2 FUCA2 FBXO42 PLXNB3 P2RY6 SPIN3 SEC23B TOP2A YIPF2 TLR5 LGALS3BP APOM GPX2 MYCT1 POLL NRL SLC39A13 RBPJ ZBTB44 NGB EIF2A GPR68 ARSD PCDH12 FBN2 USP10 FGF13 PTGIR OGG1 TNNT2 SEPHS1 HTR7 INTS6 FUS SPMIP9 ZNF775 LRRN1 CLEC7A YEATS4 ZNF140 FBLN7 GBP2 SLC6A9 ANKRD17 TENT5C BBS2 SMG8 MYBPC2 RNF114 GHDC SLAIN2 PPP1CC WIZ LRFN3

Column: 41419_2023_5788_MOESM3_ESM.txt--Unnamed_221
Caption: on five independent GBM expression datasets for all the human TFs [33] (Supplementary Table **S2**)  Supplementary Table S2
Genes (592): RAE1 PPP2R5C OLFML3 RGL2 ST3GAL2 TULP2 MYNN TSSK2 BTNL9 MYH14 ANKRD23 GABRA5 SMAP1 ABHD6 PDE3A AQP2 SFRP5 GSTA4 GNAO1 FBXO5 LIMK2 UPK1A ZNF34 SLC17A3 CNN1 FPGT NAT14 RGS11 RCAN2 MXI1 EXTL1 APOA1 IGFBP5 ZEB1 SCRT1 RPL37A GALNT1 ADRB3 TRIM23 SLC31A2 LPIN1 TARBP1 FOXP4 PCMTD2 ZNF462 GALNT2 HES1 ARSL GDF9 LUC7L SPATA6 SPRR4 LRP10 MYO18B GMEB2 DIRAS3 MYH8 ANKRD24 TBXAS1 SMCP GBP3 SCN4B PTH ENAM OVOL2 RAB27A IGSF9 MAGEL2 GIMAP1 LDLRAP1 SPCS3 KRIT1 H2AJ ZNF200 SIK2 SHISA5 SPMIP5 FAM168B VPS39 KDM1A FGF13 TRAF1 MMP25 ATF7IP PRELP ATP6V0D1 TNXB RPS6KB1 RORA MYO9A UBQLN3 MED28 HUNK PPM1B DYRK1A GJA10 HYLS1 SLC22A23 PRSS27 PRKD3 RELA IFI27 UHMK1 AMER3 RIMBP2 CASC3 CLDN2 PRX PLIN1 CIMAP1D MTMR8 ZC2HC1A GUF1 PRNP GABRE ZCCHC9 MOB1A PTPRC TAS2R14 CABP5 ABCA3 PIGT SEMA3F IQCF3 SNTB2 SKA3 PIANP ZNF160 NTSR1 HYAL4 DMP1 GIPR CACNA1H ELAVL2 LAMC3 KIF3A PDXK TDP1 MDGA2 KHDC4 TPT1 KAT5 ADCY9 SYNJ2BP CYB5R5 MOV10 IPCEF1 RRBP1 SEC11A RFX7 RS1 NXPH1 CHTF18 RPL8 SCRN3 UBTF LMF2 CCL16 SVIL GPHA2 HBD ABI3 ALMS1 NIPSNAP3B TRIM41 CUL5 H2AP HOXB3 TCP11L1 MEF2A HSDL2 FUZ GTF2E1 SMCHD1 RUFY2 PAEP UBE2T GNPTG MADCAM1 SUV39H2 CEP350 JUND MED24 BUB1 ACAA1 CHCHD7 SRP72 MROH7 C11orf86 AP1G2 MMP16 DCPH1 AGTRAP SPSB4 TMF1 SENP5 TIPE2 BTG2 GID8 NRL PACRGL GARIN4 TSPAN4 HMGCL RSPH6A TONSL AHDC1 TSPEAR GAREM1 DIP2B URB1 TRIB2 CRYBB2 NPR3 GMPR PRRG2 MRPL42 AMN1 PIGR ARTN SLC68A1 ARL2BP SLC7A5 GLRX5 NFIB LSM2 FAM181B SYMPK FAM110B VPS37D KRT82 LTAP1 PPP4R3B SAP30BP TNFRSF10B OSBP CBY2 WDR17 PIAS1 UTP23 ANAPC5 DUSP3 EPS8L2 SETD2 MYO1E BTBD7 IDH3B TMC7 TNFRSF10D SPSB3 RSL24D1 C3orf70 COTL1 PCGF3 HOXB8 RCN1 NFIL3 SELPLG PLXNA3 STMN1 PANK2 TPM4 CYLC1 LINGO3 STT3A SLC28A3 CHST12 STARD5 TTK MAN2B1 KCNC2 WDR89 SCG3 POU4F3 FSCB TLK1 CCNY PDGFC FBXL6 GRK1 SCN5A IFNA8 ERN1 CDCA7L SCO2 PPIL2 SFXN4 ALPG RPS6KL1 PDE11A GRK6 SLC71A2 PCYOX1 C1RL MGAT4C MAML1 DNAJC12 TIE1 TET3 HDDC2 SEMA6D ZDHHC22 RPL19 PDE4C MTF2 PLXNB1 PIK3CB WFDC2 PCDH19 ZNF43 RASL10B MRGPRF USP37 HADH TSPAN12 JHY AKAP8L CDC14B PPP1R1A PTPRU CAPN7 CAVIN2 CDC42SE1 DPP7 EDEM2 IL36A ENTR1 AVPR2 SEMA4D MED1 RGS10 RCE1 DDX42 SNRPA APRT STK32C TAPT1 SUFU PAF1 TIA1 TCEAL4 GAREM2 GRIN2D TRPM8 COPS7B UBR5 KCMF1 POLI CD300A KRT33B LBX1 DDIAS BAG6 TCF12 GALE DROSHA EPHB1 FUT7 GOLIM4 EGFL7 REC8 STARD7 EWSR1 IFNA14 BCL2 ZNF177 TSNARE1 KSR1 HIC1 VENTX KRT71 KDM5D ZC3H6 MANEA OR52A1 RPL5 POLM PCGF6 RBBP6 SCAMP5 KRT85 MTFR1L FHIP2A OPRM1 FOLR2 HCN3 FRMD4B PRRX2 KRT74 CHMP2B OPRL1 SMPDL3B USP2 ANKS6 ACO2 MAP2K7 POLR1C ALOX12B NCR2 RBMY1E FAT2 FBXL12 NAT8 ZNF524 HES7 CFAP74 TAF1C CCT8L2 KRTAP13-1 NOL7 ISYNA1 NETO2 FGF16 GPR107 KIFBP H3C1 VPS37B TNFRSF10C PRSS1 GUCA1B HDGFL3 PLCXD3 GUCA2A MAT2A MALT1 SERTM1 NOP56 UPF3A LOX CDC25B ADCY1 CAMKMT COL8A2 ODC1 FGF6 YBX3 SLC23A2 MYBPC3 REEP4 PXDC1 NAALADL1 C6orf15 TRAK1 HYCC2 SLC35D4 ITPR3 CEBPD CCDC87 GRWD1 SF3A2 NEMF CASP2 GAK ZNF140 ISM2 ZNF300 S100A13 SERPINB11 TAF1A DDX50 DEPTOR SLC13A2 NOX4 E2F1 SP100 RAD1 KRTAP8-1 TFEB EPN1 P2RX1 CHRNA4 TYROBP KMT2A LIN7A JMJD1C ERC2 CYB561A3 ATL3 HAUS6 PDE8A REEP1 KLHL25 ELP4 PLEK2 MAP3K7CL GPR4 ZNF777 DYNLT3 ST3GAL3 SSTR1 TSPAN3 SLC26A1 MAD2L1BP MXD1 RB1CC1 TRPV3 KLHDC7B SERINC1 ADAMTSL5 PIGV KLC1 PRTG MMP11 HLA-DOB SNRPE GABPB1 GPR27 CHD7 LAMB2 ALDH1A2 ZBTB7C CD5 ADPRS ZNF74 SQSTM1 ANO2 RHOBTB3 H1-7 MMP3 CHML FAM8A1 FEZ1 VSX1 ETNK2 SEL1L FASN BCL7A NGF SPOCK3 FNBP4 NPRL2 MECOM MEP1B OVGP1 IL17A ARHGEF3 CPNE7 PKN2 KCNH4 PCDH10 SP1 SBF2 SLC6A17 CDKN2C SEC24A NVL PYY MED12L UTF1 STX8 GRIN1 ADD2 TRPV4 HMGCS1 PDIA6 CPN1 CORO1B ESRRB APBB1IP CNDP1 WNK3 KANSL2 FASLG GRIP1 TTLL12 SEC24D SMARCB1 KRT10 HSP90AB1 MYO1C OASL ANXA5 LHB TTC14 B3GNT2 MYEF2 ARFGAP1 GFI1 ADAM12 INSYN2A ZFC3H1 FAM20A TMC8 ADGRG3 NCOR1 ZNHIT2 SLC8A1 PRPF38B LIN9 CAPN9 DYNC2I2 P2RX6

Column: 41419_2023_5788_MOESM3_ESM.txt--Unnamed_222
Caption: on five independent GBM expression datasets for all the human TFs [33] (Supplementary Table **S2**)  Supplementary Table S2
Genes (584): CCR8 SAMHD1 THOC1 TIAL1 RILPL2 RAP2C RSF1 TMED4 MYL4 ZFP82 ESR1 AP1G2 H1-1 ACSM1 FOXN2 KRABD2 GRAMD1C MYBPC3 HPX P2RY2 KPNA1 PML PKN1 CYP2A7 ALX4 KMT5B NXT1 RPL3L NKD1 MDFI TLR7 KCNH5 ZNF41 CLPB FOXN4 KRT4 MRPL18 CDK16 TACC3 GFRA4 HNRNPM CENATAC POLR1E CERS2 PRELID3A C17orf100 MMP16 CHPF2 NEK4 PDIA3 TAF4 PKD2 ALDH3A1 ACVR2B CD248 DNAH3 DCUN1D1 ZNF461 ZFC3H1 SLC22A15 GSX1 OXT WDR25 UBR5 LPIN3 HADH KCNH4 CACNG1 LAT FAM178B BBS2 PANX2 GRIN2D ADRA1D PRPSAP2 HNRNPH1 TGM6 PCGF2 FCER1G CEP350 RAC2 H3C3 FEN1 ZNF692 PGLYRP1 UPB1 RCOR3 RHOQ GALNT3 DENND2D NBL1 FERD3L LIME1 CBARP MAP4K2 WNT10B MYRIP SLC17A4 PWWP2B TMEM259 GABPB1 P2RY12 ARF6 VEZF1 ANKRD46 KMT2C ST8SIA2 LRATD2 ZNF691 CLDN7 MGAT1 FBP1 RIPOR2 C8orf74 FURIN TTC13 MLN SAG OR6A2 BLK ADNP ADARB2 GUCA2B NUBP2 PAGR1 LSR CRCT1 TNRC6B MAN1C1 ZC3H3 P2RY4 CGNL1 PRKD3 GPC4 KCNT2 CCDC88A GAPVD1 RNF141 NRG2 CCL5 YPEL4 F11R FETUB ATL1 KRT23 GATD3 TRIM21 TMED3 ANO9 BBOX1 LPAR6 TMPRSS3 CNBD1 CRYBB2 ZNF444 CSTF2T GNRHR PDE2A SYT6 CRYAA LRRC2 NOL10 GTSF1L PNO1 TRNAU1AP GUCY1B1 LCN1 MUC3B ZCCHC10 PRODH2 FNBP4 ZFAND3 TOE1 GJA5 LAMA1 PTGER1 NPL CMTR2 YPEL1 SLA2 CEP57 SERPINA9 RPS4X SIGLEC6 DDIAS CYFIP2 RHOG METTL16 PDE4C RNASE6 SEMG1 ANKRD12 NCOR2 HOXD12 ING4 ZBTB46 IFITM2 BFAR GABRQ RPL38 CREB3L2 TMEM167B MYL9 ZFP41 EPS8L1 NUTM1 MAP3K4 ZC4H2 ATP8B3 E2F7 TERF1 POU4F2 GDPD2 CLEC3B C1orf174 PLIN4 TMEM106A MRPS5 TM9SF1 TLNRD1 DCLK2 DNAJC8 ZYG11B OPRD1 GPR15 NVL PPME1 ZNF700 SH2D5 FAM186B TNPO2 PDZD7 GNA14 MICA TRIM50 PTCD1 EPM2AIP1 VCAM1 ATMIN TNNT1 NOL11 REV1 IFNGR1 IAPP TOR2A EXOC7 MYOF IFNW1 ADCY1 LHX5 ETS1 GPR21 DUOXA2 LRRC20 ZIC1 ZSCAN21 GBA3 CRABP2 WAS OR10J1 RASSF1 RC3H2 CCDC146 MRM2 CHRM2 PRAP1 ANKRD13D PPP2CB SCARF2 CYP46A1 ALOX15 TMEM39A SLC22A14 LRATD1 PTPDC1 ACTR3 TMEM63C USP34 CASR ELP5 LMTK3 ZNF706 SNTB2 CROT RPA3 ZNF770 SGSH GNAT1 ASPN POLR3B TBL1XR1 KLF9 UBXN1 SPAG8 VPS72 GFRA2 CEP78 CADM4 CIB3 RARG KLHL22 TIGD1 HDAC5 TSPAN32 PKP1 ZFAND2A PTP4A2 ALDH3B2 SULT2A1 ZNF649 COA8 ERCC8 SLC6A18 EPB41L3 SOBP PSMD5 PITX1 PIP4K2B ARHGEF18 CACNG8 CACFD1 PSG4 YBX1 AGFG2 GPR37L1 ZNF292 RAB14 SLC25A42 KDM6A OVOL2 TNFRSF9 RXFP3 MDN1 TSN KLHL23 SNX21 ZNF30 ZNF223 CCDC13 BANF1 DEPDC1 SH3GL3 CTTNBP2 BLZF1 TYROBP ZSCAN26 ALDH2 MAP7D1 TEP1 SMIM3 HUNK RAB11FIP2 DDX20 TFR2 SBF1 PTGDR2 C2orf81 IL4I1 FZD9 TMX1 MSANTD2 SNRPE TRANK1 IGFL2 LAMA3 PRMT8 PAX3 KY TCF12 GTF2IRD1 LAPTM5 ESRRB TMED5 CAT NFYB IFT70A STAG2 MRPL30 PRICKLE3 DUS1L KLF1 ZBP1 BPTF SNRNP70 NAP1L3 DRC1 P2RX5 STARD10 OR10C1 PUF60 TBX10 SYNJ2BP AMBP MYORG GBP1 IKZF4 SMPD1 P2RX6 PRKG1 SLC22A17 VEGFA GRM8 PTMS CYP1A2 SIX5 HNRNPA0 GPR6 COQ9 ZBTB5 SLC22A6 ALOX5AP PTGFR FGF23 SPPL2B FYB1 NFATC4 IL36G MLST8 SELENON NKX2-8 PATZ1 QKI CTSC PLIN5 RPGRIP1L NPAT SMARCAD1 SRPX2 FUT7 MCM2 PLAAT2 KLK13 KHDRBS2 MRPS12 B3GNT3 EIF4A3 MAGED1 ARAF SEC14L1 KIF4A TK2 RHBDF2 SFI1 TGFBR2 PYCARD NARS2 PRPF39 HK2 RBMS1 YTHDC2 NAA50 DROSHA TOLLIP RPS6KB2 TAGAP TCERG1 LRRN1 TGM4 CACNA1F ZCCHC4 CEP162 CLPX CCDC59 POLR2B KDM3B ZNF280B IKBKB RBM15 KDM6B PARP6 NCAM1 CCDC9 CACNA1I PAX4 SYF2 PRSS27 RPS3 CASP10 GALNT1 VSIR SPACA4 KDM5C CCDC40 KLHL24 ZNF566 C22orf31 ABCE1 SOX8 PLCH2 HDGFL3 CD200R1 PDP2 MRPL44 ZNF581 TEK CTCF KCNH2 PYGL EVC SNRPB GRIN1 GALR3 SH3BP1 GLOD4 KCNQ2 DCTN3 TLX3 ZFPL1 RALGAPA1 TTYH1 MAP3K20 CALD1 TGFB1 FGB GLTPD2 SELL LRRC59 CLP1 GSK3B MED30 CPA5 PHYHIPL RHOBTB3 MDC1 MRPL16 ALPI TP73 CCNYL1 MIS12 GABRA4 ZCCHC18 RNF150 NCKIPSD CLDN1 BLNK HNF1A SNRNP200 PM20D2 PPM1E LYRM2 ANK1 MTMR9 EDRF1 SEC31B GABRB1 RBBP5 LEPR OR10H2 SOCS3 PLPP3 FAM13C VN1R2 NCR1 DSPP ATAT1 TBC1D8B TAL1 CLINT1 LGALS13 LRBA PELP1 UBD INTS6L CCN5 SSTR3 GJC2 INSL3 SMARCB1 SOWAHA PCYT1A CYB561A3 PRKCI GFRA3 RRN3 PNMA2 MAP6D1 PTCD3 NLRP3 MYO9A HDAC2 WNT1 ACKR5 MPPED1 SPRTN
